Source: Rummagene, which extracts columns of genes from supplementary tables. Genes are given as human symbols even where the study used another organism, and not in the table's order.

Genes (454): AAR2, ABCC4, ABHD4, ABLIM1, ACAN, ACSBG2, ACSL3, ADAMDEC1, AFF2, AFM, AGBL2, AK7, AKAP12, AKNA, ALB, ANKRD13B, ANKRD17, ANO6, ANO9, ANXA8L1, APAF1, AQP1, ARCN1, ARHGAP20, ARHGAP26, ARHGAP39, ARID1A, ARL4D, ARMC2, ASB1, ASB10, ASIC4, ASPN, ATF6B, ATG9B, ATP12A, ATP6V0E2, ATP8A2, ATP8B2, ATXN7L1, AUTS2, BAZ2A, BBC3, BEND2, BHLHE22, BIRC6, BLMH, BPTF, BRAP, BRD4, BSN, C1orf56, C2CD3, C5orf63, CALCOCO2, CAMK2D, CANT1, CARD11, CASP5, CBY2, CCDC106, CCDC178, CCDC62, CDC25C, CDC45, CDH23, CDH9, CDK5RAP1, CDKN2A, CELF3, CELF4, CELF6, CEMIP2, CENPF, CFAP20DC, CHD2, CHD8, CHL1, CHODL, CHRM1, CLPTM1, CNGB1, CNNM3, CNOT12, CNTRL, COL11A2, COL22A1, COL6A5, CPSF3, CPVL, CRTAM, CSMD1, CST9, CTNNA3, CYP11B2, DCAF12L1, DCSTAMP, DDX4, DENND6A, DENR, DES, DGKI, DHX34, DICER1, DISC1, DLAT, DMRTB1, DNAH17, DNAH2, DNAI7, DRG2, DSG2, E2F7, EFCAB11, EFCAB6, EIF2AK2, ELAPOR2, ELMO2, ELOA2, ELOVL5, EPHB3, EYS, F5, FAM111A, FAM186A, FASTKD4, FAT1, FBXL5, FBXO15, FCSK, FFAR4, FGF14, FIZ1, FLG2, FPR2, FRMPD1, FTMT, GAD1, GAK, GAL3ST2, GALNT16, GCN1, GET4, GFRA2, GIP, GNPDA1, GOT1L1, GP5, GPATCH1, GPC2, GPR137B, GPR152, GPR179, GPR21, GRIK2, GRSF1, GRWD1, GTF2F1, GTPBP10, HAUS1, HERC2, HGF, HHAT, HHIP, HLA-DRB5, HSD3B2, IARS2, IFT25, IFT43, IGF2, IGFN1, INAVA, INSIG1, IRAK1, IRX4, ITGAX, ITGB4, KAT6B, KBTBD3, KCNG2, KCNJ14, KCNK16, KCNT2, KHDRBS1, KIAA0408, KIAA0513, KIAA1191, KIAA1210, KIAA1549, KIF13B, KIF17, KIF21B, KIF2B, KLHL1, KLK5, KPNA1, KRTAP4-5, KRTAP9-1, KRTAP9-8, KRTCAP2, LAMA5, LARS1, LDHD, LIMCH1, LMTK2, LSG1, MAGOH, MAL, MAP1A, MAP2, MAP3K13, MAP3K7, MAP3K9, MASP1, MBOAT7, MCM7, MCM9, MCMDC2, ME1, MEIS1, METTL21A, MKKS, MLH1, MLLT10, MOGAT3, MROH2A, MRPL38, MRPS5, MTO1, MUC17, MUC19, MUCL3, MVD, MYH4, MYO5A, NAALAD2, NAPEPLD, NCOA6, NDUFAF1, NDUFV3, NEB, NEURL1B, NFIL3, NFKBIL1, NIPAL4, NPC1, NR2C1, NRAP, NRDE2, OBSL1, OLFML2B, OR14A2, OR1A1, OR1S2, OR2M7, OR2T1, OR2T29, OR4N4, OR51I1, OR52R1, OR56A3, OTOF, OTX1, OTX2, OVOL2, PABPC4L, PALLD, PAM, PARP1, PBK, PBRM1, PCDH7, PCLAF, PCM1, PDE3A, PDP1, PDS5A, PDZRN4, PFKP, PGR, PHOSPHO1, PIDD1, PIEZO2, PIK3C2G, PKLR, PLEKHA7, PLEKHM3, PLEKHN1, PLS3, POLE, POLR2A, POMT2, POSTN, PPFIA4, PPM1N, PPP1R10, PPP1R2, PPP1R37, PRDM2, PREX2, PRICKLE3, PRKAG2, PROM1, PRPF40A, PRRC2A, PSG1, PSMB4, PSMD3, PSMD5, PTCD3, PTCH1, PTEN, PUS3, PVR, QSOX2, RAB3GAP2, RANBP10, RASA2, RB1CC1, RFTN2, RGS6, RHBG, RHOV, RIMKLB, RIMS1, RIMS2, RNFT2, ROS1, RPP25L, RPS6KC1, RREB1, RSPRY1, RYR2, SARDH, SBF1, SCAF8, SCN8A, SDS, SEC14L5, SEC16A, SELENOT, SEMA3A, SEMA3C, SEPTIN6, SH3D19, SHISA7, SHROOM3, SIK3, SLC22A16, SLC22A24, SLC25A47, SLC2A13, SLC45A4, SMARCB1, SMG8, SNX31, SON, SOX13, SP8, SPAG8, SPANXN2, SPARC, SPDYA, SPPL2C, SSH2, ST18, ST3GAL1, STARD9, STK11, STX11, SULT1A2, SULT1B1, SULT1C2, SV2C, SWT1, SYNDIG1, SYNM, SYT15, TAF1L, TAMM41, TANK, TATDN1, TBC1D9B, TBCC, TCHH, TCHHL1, TDRD10, TDRD15, TEK, TET3, TFCP2, THSD7A, TIE1, TIPARP, TMEM170B, TMEM209, TMEM245, TMEM71, TMEM74, TMPRSS6, TMTC2, TNK1, TNS4, TOLLIP, TOR4A, TOX3, TP53I11, TRABD, TRERF1, TRIM16, TRIM24, TRPC3, TRPM3, TSHZ2, TTC1, TTC9B, TTN, TUBA1A, UROC1, USH2A, USP32, USP37, UTP14C, VARS2, VPS13B, VPS18, WDR35, WDR45, WDSUB1, WNK2, WSB2, XKR3, ZBTB10, ZFP69B, ZMYM3, ZNF223, ZNF224, ZNF235, ZNF281, ZNF292, ZNF43, ZNF473, ZNF521, ZNF540, ZNF548, ZNF550, ZNF624, ZNF724, ZNF844, ZNF891, ZNF99, ZSCAN21, ZSWIM4, ZW10
Column: 41467_2019_9633_MOESM3_ESM.xlsx-SNVs-GENE
Caption: = 9 and WGS (n = 2) of tumor tissue and matched blood from **1**  Supplementary Data 1

Genes (72): ABHD17A, AGTPBP1, AP1B1, ARHGEF9, ASCL1, ATP2A2, ATP7A, BLVRA, CCDC62, CCN2, CEP120, DAW1, DCST2, DDI2, DEAF1, DEPDC5, DLX4, DOCK8, DST, EHF, ERC1, ETNK1, FAM181A, FGF20, GPR17, H1-3, HGFAC, IGF2BP1, IL10RA, IRF5, KIAA1210, KRT85, LIAT1, LMTK1, LRP5, MAP4, MST1, MTMR11, MYH7B, NDUFA11, NMT1, OR4D1, OTUD1, PAXIP1, POLM, PPM1D, PRKD3, PTEN, PTK7, RAB11FIP1, RAD21, RAPGEF6, RBM10, RBM4, RPRD2, SHROOM4, SIRPG, SLC4A10, SPATA31A7, SPDYA, SPI1, SRP68, TAF1C, TMEM123, TP53, TRIM45, VCPIP1, WDR64, YBX3, ZNF536, ZNF616, ZNF814
Column: 41467_2019_9633_MOESM3_ESM.xlsx-Indels-GENE
Caption: = 9 and WGS (n = 2) of tumor tissue and matched blood from **1**  Supplementary Data 1

Paper: PMC6456501
